Paper: PMC6371588
Gene lists read by software from the paper's tables and supplementary files (Rummagene). Names were converted to human gene symbols, whatever the organism studied; row order is not kept.

Column: pancan.2018.0015.nxml--2011_Sample
Caption: for mutations in a total of 315 genes and stained for various predictive biomarkers (**Table 1**)  Summary of Next-Generation Sequencing on Both 2011 and 2017 Tumor SamplesGene testedKRASACVR1BCDKN2ATP53Amplification
Genes (5): ACVR1B CDKN2A KRAS MYC TP53
